Paper: PMC10789791
Gene lists read by software from the paper's tables and supplementary files (Rummagene). Names were converted to human gene symbols, whatever the organism studied; row order is not kept.

Column: 41419_2024_6448_MOESM4_ESM.xlsx-Supplementary_Table_3-Supplementary_Table_3_Transcriptomic_changes_induced_by_acetaminophen_in_YAP_TAZ_KO_or_wild_type_HEK293
Genes (812): ABAT, ABHD2, ABRACL, ACAP2, ACIN1, ACTB, ACTG1, ADAMTS1, ADAMTS14, ADGRF3, ADM, ADORA2B, AFDN, AFF4, AFG2B, AGO2, AHCTF1, AKAP12, AKAP13, ALDH1B1, AMD1, AMOTL2, ANAPC11, ANAPC16, ANG, ANKRD17, ANKRD49, ANKRD52, ANP32A, AP2B1, ARC, ARHGAP21, ARHGAP24, ARHGAP27, ARHGAP35, ARID1A, ARID1B, ARID4B, ARID5B, ARL4A, ARLN, ARMCX3, ARPP19, ARRDC3, ASAP1, ASB1, ASB18, ASPM, ATF3, ATF4, ATF7, ATN1, ATOH1, ATP2A2, ATP5MF, ATP5PD, ATP6AP2, ATP6V0E1, ATXN2L, ATXN7L3B, AURKA, AUTS2, AXIN1, B3GALT6, B4GALT5, BAZ2A, BCL9L, BCOR, BHLHE40, BICRA, BLTP3A, BMF, BPNT1, BRD4, BSN, BTG2, BTN2A1, C19orf53, C2orf68, C2orf69, C5orf24, CAMSAP1, CAMSAP2, CANT1, CARD6, CBL, CBX2, CBX6, CCDC120, CCDC6, CCDC8, CCN1, CCN2, CCNA2, CCNB1, CCNG2, CCNT2, CD164, CD63, CD79A, CDC20, CDC42EP1, CDCA3, CDK1, CDK5R1, CDK6, CDK7, CDKN1B, CDKN2C, CEBPZOS, CELSR2, CENPB, CEP152, CEP295, CEP85L, CETN3, CFAP46, CFB, CHAC2, CHD7, CHST3, CHTF8, CHTOP, CIART, CIZ1, CLK1, CLP1, CLPTM1, CLUH, CNOT6L, CNPY4, COA6, COA7, COG2, COL6A1, CPTP, CRABP2, CRAMP1, CRB2, CREBBP, CRTC2, CRTC3, CSTF1, CSTF2T, CYB561, CYB561D1, CYCS, DAD1, DCUN1D2, DDI2, DDIT3, DDIT4, DDX17, DDX21, DDX23, DDX3X, DDX5, DDX51, DEGS1, DHDDS, DHX33, DIP2B, DIS3L2, DISP1, DKC1, DLX1, DNAJC16, DNAJC6, DOT1L, DPF2, DSP, DTL, DUSP1, DUSP5, DVL2, DYNC1H1, DYNC1LI1, DYNLL1, DYRK2, DZIP1, E2F3, E2F8, EFL1, EGR1, EGR3, EID1, EIF3A, EIF4A2, EIF4G2, EIF5, ELF4, EMC1, EMC9, EML2, ENAH, ENC1, ENPP5, EP300, EP400, EPC2, EPHA2, EPM2AIP1, EPPK1, ERCC6L, ERRFI1, ETF1, EXOC8, EXOSC3, EZHIP, FAABTP, FAM110B, FAM111B, FAM120A, FAM168B, FAM234B, FAM43A, FAM53B, FASN, FBN2, FBXL3, FBXO30, FBXO42, FBXO48, FBXO5, FBXW2, FEN1, FGF1, FGF9, FHIT, FIGNL1, FJX1, FKBP15, FKBPL, FKRP, FLNA, FLNB, FOS, FOSB, FOXB1, FOXD4L3, FOXO3, FRAT2, FRS2, FUS, FUT4, FZD6, FZD7, G3BP1, GADD45A, GADD45B, GAN, GAS1, GATAD2A, GEMIN4, GEMIN6, GK5, GLI3, GMNN, GNG11, GP6, GPATCH8, GPSM2, GPX8, GTF2F2, GTPBP10, H1-0, H2AX, H2AZ1, H3C6, HACD2, HBEGF, HCFC1, HDLBP, HELZ, HERC2, HES1, HIF1AN, HIPK2, HIPK3, HIVEP2, HMGN1, HNRNPA0, HNRNPF, HNRNPH1, HNRNPR, HOXA6, HSP90AB1, HSPA1A, HSPA1B, HSPA5, HSPG2, HTT, HUWE1, ICMT, IER5, IFIT5, IFNAR1, IFRD1, IFT81, IGF2R, ILF3, IMP3, INSIG1, INTS1, IPO5, IRF2BP2, IRX3, ITM2C, ITPK1, ITPR3, IVNS1ABP, JADE2, JAG1, JAZF1, JMY, JRK, JUN, KANSL1, KANSL2, KAT6A, KAT6B, KATNB1, KBTBD6, KBTBD7, KBTBD8, KCNE2, KCNJ8, KCNQ5, KCNRG, KDM6B, KHNYN, KIAA0232, KIAA0319L, KIF1B, KIF20A, KIFBP, KIFC1, KIRREL1, KLF6, KLHL9, KMT2A, KMT2B, KMT2D, KPNA2, KPNA6, KPNB1, KRCC1, LAMC1, LARP1, LARP1B, LATS1, LATS2, LCA5, LCLAT1, LCMT2, LCOR, LEPROTL1, LGALS3BP, LIMK2, LMBR1, LMNB1, LOC102724560, LONRF2, LPCAT1, LRFN1, LRIG3, LRP12, LRRK1, LSM14A, MACF1, MAD2L1, MAP1B, MARCKS, MARK2, MARK3, MARS2, MAT2A, MBIP, MBTD1, MDN1, MED12, MED13, MED13L, MED22, METTL16, METTL18, METTL24, MID1IP1, MIDN, MIS12, MLXIP, MOB1A, MRC2, MRE11, MRFAP1, MRM2, MRPL17, MRPL34, MRPL51, MSMO1, MSRB1, MSRB3, MTCL2, MTERF1, MYC, MYH9, MYLIP, NABP1, NACC1, NAPB, NCAPD3, NCOA6, NCOA7, NCOR2, NDEL1, NDUFB3, NEFM, NEO1, NET1, NFAT5, NFKBIA, NIP7, NIPAL1, NKTR, NKX2-5, NOLC1, NOMO1, NOP53, NOTCH1, NOTCH2, NPC1, NPIPA6, NPTN, NR2F2, NR3C1, NRARP, NRBP1, NRIP1, NRP2, NSD1, NSD3, NUCKS1, NUCLEOLIN, NUDT12, NUP153, NUP205, NUP62, NXT1, ODC1, OGA, ORAI2, OTUD3, OTUD4, P2RY4, PABPC1, PACS1, PAG1, PALB2, PARD3, PARN, PARVB, PAXIP1, PCBP1, PCM1, PCNA, PCNT, PCNX2, PDCD11, PDIA4, PDZD8, PELO, PELP1, PHC3, PHF13, PHF2, PHF23, PHLDB3, PI4KA, PIEZO1, PIF1, PIM1, PIP4P1, PITPNB, PKD1, PLAG1, PLEC, PLK1, PLK4, PLXNA1, PLXNA4, PNN, PNPLA2, PNPLA3, PNPLA6, PNRC2, POFUT4, POGK, POGZ, POLR2A, POLR3D, POM121, POM121C, POMP, PPARGC1B, PPCS, PPIA, PPIL1, PPP1R10, PPP1R15A, PPP1R15B, PPP2R2B, PRDM4, PRDX1, PRICKLE2, PRKAR2A, PRKCE, PRKCSH, PRKDC, PRMT2IP, PROCA1, PROSER1, PRP4K, PRPF8, PRR12, PRR36, PRRC2A, PRRC2C, PRSS23, PTAFR, PTCD1, PTCH1, PTGR3, PTMA, PTPN14, PTPN4, PTPRS, PTTG1, PUM1, PURB, QRSL1, RAB30, RAB9B, RAI1, RAI14, RAN, RANBP6, RASD1, RASSF8, RAVER2, RBBP4, RBBP6, RBIS, RBM12B, RBM33, RBM39, REEP3, REL, RELCH, RERE, RFLNB, RFX1, RGS16, RGS2, RLIM, RND3, RNF114, RNF139, RNF145, RNF26, RPL14, RPL23A, RPL7L1, RPLP1, RPS23, RPS24, RPS26, RPS6, RREB1, RRS1, RSPH3, RTL8C, SACK1D, SACS, SCAF4, SEC16A, SEC61B, SELENOI, SELENOK, SEPHS2, SEPTIN9, SERTAD1, SERTAD3, SESN2, SETD2, SETD5, SETX, SF1, SF3B2, SF3B4, SF3B5, SFPQ, SH3PXD2A, SHC3, SHCBP1, SIX1, SIX4, SKI, SKIDA1, SLC12A6, SLC35B2, SLC35D1, SLC35G1, SLC38A1, SLC39A8, SLC40A1, SLC61A1, SLC7A1, SLC9A1, SLFN11, SLFN5, SMAD7, SMARCA1, SMARCA4, SMG1, SMG7, SMIM30, SMN1, SMOC1, SNAI1, SNAPIN, SNN, SNRNP200, SNRNP35, SNRPA1, SNRPD1, SNRPE, SNRPF, SNRPG, SOCS7, SOX12, SOX2, SPATA2, SPC25, SPCS3, SPEN, SPRED2, SPRY1, SPTAN1, SPTBN1, SRRM2, SSH1, STAU1, STC2, STMN1, STUM, STX16, SUMF1, SUMO2, SYNGAP1, SYNJ2BP, SYNM, TAB3, TAF7, TAOK1, TBC1D3G, TBCC, TBKBP1, TCEAL8, TCEAL9, TCF7, TCOF1, TENT5A, TET2, TET3, TFDP1, TFRC, TGIF1, THAP1, THAP4, THUMPD1, TIMM8A, TINCR, TIPARP, TLE5, TM2D3, TMCC1, TMCO1, TMEM106C, TMEM167A, TMEM167B, TMEM18, TMEM203, TMEM250, TMEM64, TMEM87A, TMEM9B, TMSB4X, TMT1A, TNFAIP3, TNFRSF10A, TOB1, TOP2A, TOPORS, TP53BP2, TPR, TPRG1L, TRAIP, TRAPPC2B, TRIAP1, TRIM13, TRIM25, TRIM32, TRIM56, TRIM6, TRIM65, TRMT112, TRRAP, TSPYL1, TUBA1B, TUBA1C, TUBB, TUBB2A, TUBB4B, TUBGCP3, TWNK, TXNIP, U2SURP, UBE2C, UBE2O, UBFD1, UBL4A, UBR4, UBXN7, UGCG, UHMK1, UMPS, UQCRH, URGCP, USF3, USH1G, USP15, USP30, USP31, USP48, UTP3, VMA21, WAC, WASF2, WASHC2A, WDCP, WDR3, WEE1, WNK1, WNK2, XRRA1, YLPM1, YPEL3, YTHDF2, YWHAH, ZBED8L, ZBTB17, ZBTB3, ZBTB42, ZBTB5, ZBTB6, ZBTB7A, ZDBF2, ZEB1, ZFHX3, ZFP36, ZFPM2, ZFYVE27, ZMAT2, ZMIZ1, ZNF134, ZNF155, ZNF200, ZNF202, ZNF217, ZNF233, ZNF24, ZNF251, ZNF281, ZNF30, ZNF317, ZNF322, ZNF354A, ZNF367, ZNF398, ZNF43, ZNF436, ZNF462, ZNF473, ZNF503, ZNF514, ZNF526, ZNF551, ZNF569, ZNF574, ZNF592, ZNF609, ZNF620, ZNF627, ZNF638, ZNF646, ZNF649, ZNF703, ZNRF3, ZSCAN12, ZSWIM1, ZUP1, ZYG11B

Column: 41419_2024_6448_MOESM4_ESM.xlsx-Supplementary_Table_3-Unnamed_1
Genes (820): ABAT, ABHD2, ABRACL, ACAP2, ACIN1, ACTB, ACTG1, ADAMTS1, ADAMTS14, ADGRF3, ADM, ADORA2B, AFDN, AFF4, AFG2B, AGO2, AHCTF1, AKAP12, AKAP13, ALDH1B1, AMD1, AMOTL2, ANAPC11, ANAPC16, ANG, ANKRD17, ANKRD49, ANKRD52, ANP32A, AP2B1, ARC, ARHGAP21, ARHGAP24, ARHGAP27, ARHGAP35, ARID1A, ARID1B, ARID4B, ARID5B, ARL4A, ARLN, ARMCX3, ARPP19, ARRDC3, ASAP1, ASB1, ASB18, ASPM, ATF3, ATF4, ATF7, ATN1, ATOH1, ATP2A2, ATP5MF, ATP5PD, ATP6AP2, ATP6V0E1, ATXN2L, ATXN7L3B, AURKA, AUTS2, AXIN1, B3GALT6, B4GALT5, BAZ2A, BCL9L, BCOR, BHLHE40, BICRA, BLTP3A, BMF, BPNT1, BRD4, BSN, BTG2, BTN2A1, C19orf53, C2orf68, C2orf69, C5orf24, CAMSAP1, CAMSAP2, CANT1, CARD6, CBL, CBX2, CBX6, CCDC120, CCDC6, CCDC8, CCN1, CCN2, CCNA2, CCNB1, CCNG2, CCNT2, CD164, CD63, CD79A, CDC20, CDC42EP1, CDCA3, CDK1, CDK5R1, CDK6, CDK7, CDKN1B, CDKN2C, CEBPZOS, CELSR2, CENPB, CEP152, CEP295, CEP85L, CETN3, CFAP46, CFB, CHAC2, CHD7, CHST3, CHTF8, CHTOP, CIART, CIZ1, CLK1, CLP1, CLPTM1, CLUH, CNOT6L, CNPY4, COA6, COA7, COG2, COL6A1, CPTP, CRABP2, CRAMP1, CRB2, CREBBP, CRTC2, CRTC3, CSTF1, CSTF2T, CYB561, CYB561D1, CYCS, DAD1, DCUN1D2, DDI2, DDIT3, DDIT4, DDX17, DDX21, DDX23, DDX3X, DDX5, DDX51, DEGS1, DHDDS, DHX33, DIP2B, DIS3L2, DISP1, DKC1, DLX1, DNAJC16, DNAJC6, DOT1L, DPF2, DSP, DTL, DUSP1, DUSP5, DVL2, DYNC1H1, DYNC1LI1, DYNLL1, DYRK2, DZIP1, E2F3, E2F8, EFL1, EGR1, EGR3, EID1, EIF3A, EIF4A2, EIF4G2, EIF5, ELF4, EMC1, EMC9, EML2, ENAH, ENC1, ENPP5, EP300, EP400, EPC2, EPHA2, EPM2AIP1, EPPK1, ERCC6L, ERRFI1, ETF1, EXOC8, EXOSC3, EZHIP, FAABTP, FAM110B, FAM111B, FAM120A, FAM168B, FAM234B, FAM43A, FAM53B, FASN, FBN2, FBXL3, FBXO30, FBXO42, FBXO48, FBXO5, FBXW2, FEN1, FGF1, FGF9, FHIT, FIGNL1, FJX1, FKBP15, FKBPL, FKRP, FLNA, FLNB, FOS, FOSB, FOXB1, FOXD4L3, FOXO3, FRAT2, FRS2, FUS, FUT4, FZD6, FZD7, G3BP1, GADD45A, GADD45B, GAN, GAS1, GATAD2A, GEMIN4, GEMIN6, GK5, GLI3, GMNN, GNG11, GP6, GPATCH8, GPSM2, GPX8, GTF2F2, GTPBP10, H1-0, H2AX, H2AZ1, H3C6, HACD2, HBEGF, HCFC1, HDLBP, HELZ, HERC2, HES1, HIF1AN, HIPK2, HIPK3, HIVEP2, HMGN1, HNRNPA0, HNRNPF, HNRNPH1, HNRNPR, HOXA6, HSP90AB1, HSPA1A, HSPA1B, HSPA5, HSPG2, HTT, HUWE1, ICMT, IER5, IFIT5, IFNAR1, IFRD1, IFT81, IGF2R, ILF3, IMP3, INSIG1, INTS1, IPO5, IRF2BP2, IRX3, ITM2C, ITPK1, ITPR3, IVNS1ABP, JADE2, JAG1, JAZF1, JMY, JRK, JUN, KANSL1, KANSL2, KAT6A, KAT6B, KATNB1, KBTBD6, KBTBD7, KBTBD8, KCNE2, KCNJ8, KCNQ5, KCNRG, KDM6B, KHNYN, KIAA0232, KIAA0319L, KIF1B, KIF20A, KIFBP, KIFC1, KIRREL1, KLF6, KLHL9, KMT2A, KMT2B, KMT2D, KPNA2, KPNA6, KPNB1, KRCC1, LAMC1, LARP1, LARP1B, LATS1, LATS2, LCA5, LCLAT1, LCMT2, LCOR, LEPROTL1, LGALS3BP, LIMK2, LMBR1, LMNB1, LONRF2, LPCAT1, LRFN1, LRIG3, LRP12, LRRK1, LSM14A, MACF1, MAD2L1, MAP1B, MARCKS, MARK2, MARK3, MARS2, MAT2A, MBIP, MBTD1, MDN1, MED12, MED13, MED13L, MED22, METTL16, METTL18, METTL24, MID1IP1, MIDN, MIS12, MLXIP, MOB1A, MRC2, MRE11, MRFAP1, MRM2, MRPL17, MRPL34, MRPL51, MSMO1, MSRB1, MSRB3, MT-ATP6, MT-ATP8, MT-CO2, MT-CO3, MT-CYB, MT-ND1, MT-ND2, MT-ND3, MT-ND4, MT-ND4L, MTCL2, MTERF1, MYC, MYH9, MYLIP, NABP1, NACC1, NAPB, NCAPD3, NCOA6, NCOA7, NCOR2, NDEL1, NDUFB3, NEFM, NEO1, NET1, NFAT5, NFKBIA, NIP7, NIPAL1, NKTR, NKX2-5, NOLC1, NOMO1, NOP53, NOTCH1, NOTCH2, NPC1, NPTN, NR2F2, NR3C1, NRARP, NRBP1, NRIP1, NRP2, NSD1, NSD3, NUCKS1, NUCLEOLIN, NUDT12, NUP153, NUP205, NUP62, NXT1, ODC1, OGA, ORAI2, OTUD3, OTUD4, P2RY4, PABPC1, PACS1, PAG1, PALB2, PARD3, PARN, PARVB, PAXIP1, PCBP1, PCM1, PCNA, PCNT, PCNX2, PDCD11, PDIA4, PDZD8, PELO, PELP1, PHC3, PHF13, PHF2, PHF23, PHLDB3, PI4KA, PIEZO1, PIF1, PIM1, PIP4P1, PITPNB, PKD1, PLAG1, PLEC, PLK1, PLK4, PLXNA1, PLXNA4, PNN, PNPLA2, PNPLA3, PNPLA6, PNRC2, POFUT4, POGK, POGZ, POLR2A, POLR3D, POM121, POM121C, POMP, PPARGC1B, PPCS, PPIA, PPIL1, PPP1R10, PPP1R15A, PPP1R15B, PPP2R2B, PRDM4, PRDX1, PRICKLE2, PRKAR2A, PRKCE, PRKCSH, PRKDC, PRMT2IP, PROCA1, PROSER1, PRP4K, PRPF8, PRR12, PRR36, PRRC2A, PRRC2B, PRRC2C, PRSS23, PTAFR, PTCD1, PTCH1, PTGR3, PTMA, PTPN14, PTPN4, PTPRS, PTTG1, PUM1, PURB, QRSL1, RAB30, RAB9B, RAI1, RAI14, RAN, RANBP6, RASD1, RASSF8, RAVER2, RBBP4, RBBP6, RBIS, RBM12B, RBM33, RBM39, REEP3, REL, RELCH, RERE, RFLNB, RFX1, RGS16, RGS2, RLIM, RND3, RNF114, RNF139, RNF145, RNF26, RPL14, RPL23A, RPL7L1, RPLP1, RPS23, RPS24, RPS26, RPS6, RREB1, RRS1, RSPH3, RTL8C, SACK1D, SACS, SCAF4, SEC16A, SEC61B, SELENOI, SELENOK, SEPHS2, SERTAD1, SERTAD3, SESN2, SETD2, SETD5, SETX, SF1, SF3B2, SF3B4, SF3B5, SFPQ, SH3PXD2A, SHC3, SHCBP1, SIX1, SIX4, SKI, SKIDA1, SLC12A6, SLC35B2, SLC35D1, SLC35G1, SLC38A1, SLC39A8, SLC40A1, SLC61A1, SLC7A1, SLC9A1, SLFN11, SLFN5, SMAD7, SMARCA1, SMARCA4, SMG1, SMG7, SMIM30, SMN1, SMOC1, SNAI1, SNAPIN, SNN, SNRNP200, SNRNP35, SNRPA1, SNRPD1, SNRPE, SNRPF, SNRPG, SOCS7, SOX12, SOX2, SPATA2, SPC25, SPCS3, SPEN, SPRED2, SPRY1, SPTAN1, SPTBN1, SRRM2, SSH1, STAU1, STC2, STMN1, STUM, STX16, SUMF1, SUMO2, SYNGAP1, SYNJ2BP, SYNM, TAB3, TAF7, TAOK1, TBC1D3G, TBCC, TBKBP1, TCEAL8, TCEAL9, TCF7, TCOF1, TENT5A, TET2, TET3, TFDP1, TFRC, TGIF1, THAP1, THAP4, THUMPD1, TIMM8A, TINCR, TIPARP, TLE5, TM2D3, TMCC1, TMCO1, TMEM106C, TMEM167A, TMEM167B, TMEM18, TMEM203, TMEM250, TMEM64, TMEM87A, TMEM9B, TMSB4X, TMT1A, TNFAIP3, TNFRSF10A, TOB1, TOP2A, TOPORS, TP53BP2, TPR, TPRG1L, TRAIP, TRAPPC2B, TRIAP1, TRIM13, TRIM25, TRIM32, TRIM56, TRIM6, TRIM65, TRMT112, TRRAP, TSPYL1, TUBA1B, TUBA1C, TUBB, TUBB2A, TUBB4B, TUBGCP3, TWNK, TXNIP, U2SURP, UBE2C, UBE2O, UBFD1, UBL4A, UBR4, UBXN7, UGCG, UHMK1, UMPS, UQCRH, URGCP, USF3, USH1G, USP15, USP30, USP31, USP48, UTP3, VMA21, WAC, WASF2, WASHC2A, WDCP, WDR3, WEE1, WNK1, WNK2, XRRA1, YLPM1, YPEL3, YTHDF2, YWHAH, ZBED8L, ZBTB17, ZBTB3, ZBTB42, ZBTB5, ZBTB6, ZBTB7A, ZDBF2, ZEB1, ZFHX3, ZFP36, ZFPM2, ZFYVE27, ZMAT2, ZMIZ1, ZNF134, ZNF155, ZNF200, ZNF202, ZNF217, ZNF233, ZNF24, ZNF251, ZNF281, ZNF30, ZNF317, ZNF322, ZNF354A, ZNF367, ZNF398, ZNF43, ZNF436, ZNF462, ZNF473, ZNF503, ZNF514, ZNF526, ZNF551, ZNF569, ZNF574, ZNF592, ZNF609, ZNF620, ZNF627, ZNF638, ZNF646, ZNF649, ZNF703, ZNRF3, ZSCAN12, ZSWIM1, ZUP1, ZYG11B
